Paper: PMC13540893
Source: Rummagene, which extracts columns of genes from supplementary tables. Genes are given as human symbols even where the study used another organism, and not in the table's order.

Column: 40104_2026_1482_MOESM3_ESM.xlsx-Sheet1-Table_S3_Complete_list_of_127_DEGs_identified_in_liver_transcriptome_analysis
Genes (107): SAMD12 LPIN1 DIRAS3 GADD45B TMEM176B JUNB S100A12 MT1A PIM1 TMEM45A MCM10 GRIP1 ALDOC CD180 VWF ID1 AOAH STX11 DUSP1 PLTP SCTR AKR1B10 RGS16 CYP26A1 FCGR2A CLRN2 SLC25A33 CSAD EFR3B DUSP2 WIF1 WNT2 KCNK2 SYCE1 ISYNA1 GPNMB DGKG BMP5 CD34 CPT1C PYCR1 RGS1 KMO LY86 RHOB KLF6 TIGD7 MYOM1 RBM24 PNMA2 GNAI1 SLC60A1 STOX2 ITGA3 PLIN4 CD209 MALSU1 PLK3 GADD45G ANKS6 FBLN2 CCN1 BTG2 FOS EFNA5 PPARG TMEM176A PAK1 TNFSF18 BIRC5 KLF4 FABP5 TMEM236 LRRC66 ZFAND5 KLHDC7A CDC42EP5 SNPH ZDHHC2 GNGT2 GADD45A CDKN2C EGR1 SOAT2 USP2 SSC5D SOHLH2 APCS SLC9B2 HPX WNT9B PRODH2 ROS1 MRC2 ZNF391 KIF20A PDE1A USH1C CHRNE ZFP36 LGALS3 JUN CST6 CA3 HK3 MCAM PRAP1
